Paper: PMC10839665
Gene lists read by software from the paper's tables and supplementary files (Rummagene). Names were converted to human gene symbols, whatever the organism studied; row order is not kept.

Column: zr-45-79-S1.pdf-1-FLT1
Genes (9): BMPR2, CCDC88A, DCHS1, DGKH, ERG, HEG1, MTCL2, PALM2AKAP2, ZEB2

Column: zr-45-79-S1.pdf-4-Unnamed_0
Genes (7): ACADM, DECR1, HADHA, HADHB, MLYCD, SLC25A20, SLC27A1
